Paper: PMC7957094
Gene lists read by software from the paper's tables and supplementary files (Rummagene). Names were converted to human gene symbols, whatever the organism studied; row order is not kept.

Column: main.nxml--Biomarker
Caption: biomarkers, drugs, and indications linked to the FDA approved CDx assays is found in **Table 1**  List of biomarkers, drugs, and indications for the FDA approved companion diagnostics [4]ALK/ALKBCR-ABL1BRAFBRCA1/BRCA2EGFR/EGFREZH2FGFR2FGFR3FLT3HER2/HER2HRRIDH1IDH2c-KITKITMETNTRK1/2/3PDGFRBPIK3CAPD-L1RAS (KRAS/NRAS)RETROS1Software for MRITMB-HTP53
Genes (16): IDH1, EGFR, PDGFRB, KIT, RET, EZH2, MET, CD274, FLT3, FGFR2, FGFR3, IDH2, BRAF, TP53, ROS1, PIK3CA
